Paper: PMC8295330 (part 3 of 4)
Gene lists read by software from the paper's tables and supplementary files (Rummagene). Names were converted to human gene symbols, whatever the organism studied; row order is not kept.

Column: 41419_2021_4013_MOESM4_ESM.xlsx-A5SS-GeneID
Caption: expressed genes (DEGs). A total of 1922 DEGs were identified (Fig. 6E and Table **S3**)  Table S3
Genes (2317): AAAS, AACS, AADAT, AAMP, ABCA13, ABCA2, ABCB8, ABCC2, ABCC3, ABCC4, ABCD4, ABCG1, ABHD11, ABHD14A-ACY1, ABHD17A, ABHD3, ABR, ABRAXAS1, ABTB1, ACAA1, ACAD9, ACADVL, ACBD4, ACCS, ACO2, ACOX1, ACSF2, ACSF3, ACTL6A, ACTMAP, ACTR1B, ACTR6, ACY1, ADAM12, ADAM15, ADAMTSL4, ADAMTSL5, ADAR, ADARB1, ADCY6, ADCY7, ADCY9, ADD1, ADGRA3, ADGRB2, ADGRG1, ADH5, ADISSP, ADNP2, ADPRM, ADSL, AFG2B, AFMID, AFTPH, AGBL5, AGER, AGK, AGPAT1, AHCYL1, AHRR, AIRIM, AKAP8L, AKR1A1, AKR1B1, AKT2, AKTIP, ALDH16A1, ALDH18A1, ALDH3A2, ALDH3B1, ALDH5A1, ALDH7A1, ALDOA, ALG1, ALG11, ALG13, ALG3, ALG6, ALG9, ALKBH6, ALMS1, ALPK1, ALS2CL, AMDHD2, AMPD2, ANAPC11, ANAPC15, ANAPC4, ANAPC5, ANGEL2, ANK1, ANKHD1, ANKRD12, ANKRD13B, ANKRD17, ANKRD23, ANKRD42, ANKZF1, ANPEP, ANXA1, ANXA2, ANXA4, ANXA5, AOC2, AP1G1, AP1G2, AP1S3, AP3B2, AP3S2, AP4M1, AP5S1, APAF1, APEH, APEX1, APLP2, APRT, APTX, AQP3, ARAP3, AREL1, ARF1, ARFIP2, ARHGAP11A, ARHGAP19, ARHGAP26, ARHGAP27, ARHGAP45, ARHGDIA, ARHGEF40, ARHGEF5, ARIH1, ARIH2, ARL16, ARL6IP4, ARMC10, ARMH3, ARPC1B, ARRB2, ARRDC1, ASAH1, ASAP3, ASB9, ASCC2, ASIC1, ASL, ASPSCR1, ATAD2B, ATF7, ATG13, ATG16L1, ATG2A, ATG4C, ATG4D, ATG9A, ATOSA, ATP11B, ATP13A2, ATP2C1, ATP5F1A, ATP5PO, ATP6AP1, ATP8B3, ATPSCKMT, ATXN2, ATXN2L, AUP1, AURKA, AURKB, AXDND1, B4GALT3, B4GALT4, BABAM1, BACC1, BACE1, BACE2, BAG6, BAIAP2, BANP, BAX, BAZ2A, BBS1, BBS2, BBX, BCAP31, BCAR1, BCAS3, BCL2L11, BCL2L12, BCL3, BCL9, BCLAF3, BCS1L, BDH2, BECN1, BEST1, BICD1, BIRC6, BIVM, BKGD, BLOC1S6, BLTP1, BLTP2, BLVRB, BPTF, BRCA1, BRD8, BRD9, BRF1, BRPF1, BRWD1, BRWD3, BSCL2, BSDC1, BTAF1, BTBD19, BUB1B, BUD23, BUD31, BZW1, BZW2, C12orf43, C12orf57, C14orf93, C18orf54, C19orf33, C19orf47, C1S, C2orf92, C3, C5orf22, C6orf136, C9orf78, CABIN1, CABYR, CACNA1H, CACTIN, CALCOCO2, CALD1, CALM2, CALM3, CAMK2D, CAMK2G, CAMKK2, CANX, CAPG, CAPN10, CAPN2, CAPN3, CAPS, CARD14, CARD19, CARD8, CARS1, CASP3, CASP8, CASP8AP2, CAST, CATSPER1, CBFB, CBLB, CCDC120, CCDC14, CCDC159, CCDC200, CCDC24, CCDC32, CCDC57, CCDC66, CCDC68, CCDC7, CCDC78, CCDC82, CCDC88A, CCDC88B, CCDC91, CCHCR1, CCN5, CCNDBP1, CCNG1, CCNL1, CCNL2, CCNQ, CCNT2, CD151, CD44, CD46, CD55, CD82, CDAN1, CDC25C, CDC37, CDC42SE1, CDCA5, CDK10, CDK11A, CDK16, CDK18, CDK20, CDK5RAP2, CDK5RAP3, CDK7, CDKN1C, CDT1, CELF2, CENATAC, CENPH, CENPK, CENPN, CENPT, CENPW, CENPX, CEP120, CEP131, CEP152, CEP164, CEP170, CEP295, CEP78, CEP83, CEP95, CERS2, CERS5, CERT1, CES2, CFAP410, CFD, CFL2, CGA, CGRRF1, CHCHD7, CHD1L, CHD2, CHD3, CHD4, CHD8, CHD9, CHEK2, CHIC2, CHID1, CHLSN, CHMP1A, CHMP4A, CHTF18, CIAO3, CIAPIN1, CIBAR1, CIC, CINP, CIRBP, CIT, CIZ1, CKAP2L, CKB, CLASRP, CLCN2, CLCN5, CLCN6, CLCN7, CLDN12, CLDND1, CLEC16A, CLIP2, CLIP4, CLK1, CLK3, CLK4, CLN3, CLN6, CLN8, CLPTM1, CLPTM1L, CLPX, CLSTN1, CLSTN3, CLTC, CLTCL1, CMTM4, CMTR1, CNBP, CNIH2, CNKSR1, CNN2, CNNM4, CNOT1, CNOT12, CNOT3, CNOT4, CNOT6, CNOT6L, CNOT8, CNPPD1, CNTROB, COA1, COL16A1, COL27A1, COL5A1, COMMD10, COMMD2, COMMD4, COMMD6, COP1, COPG1, COPS3, COPS5, COPS6, COQ10A, COQ6, COQ7, COQ8B, COQ9, CORO7, COX4I1, COX7A2, COX7C, COXFA4L2, CPEB2, CPEB3, CPLANE1, CPM, CPNE1, CPS1, CPSF3, CPSF7, CPT2, CREB3L4, CRELD1, CRIP1, CS, CSAD, CSF2RA, CSNK1A1, CSNK1G2, CSPG5, CSPP1, CSTF1, CTBP1, CTC1, CTDSP2, CTIF, CTNNB1, CTNND1, CTSA, CTSB, CTSD, CTSL, CUL2, CUL4A, CUL7, CUL9, CUTA, CWC25, CXXC1, CYB561, CYB561A3, CYB561D2, CYB5A, CYB5R5, CYLD, CYP27B1, CYREN, CYTH2, DAB2, DAG1, DAGLA, DALRD3, DAP3, DAPK1, DAPK2, DBF4, DBNDD2, DBNL, DCAF11, DCTD, DCTN1, DCTN2, DCUN1D1, DCUN1D4, DCXR, DDIAS, DDX11, DDX17, DDX19A, DDX3X, DDX41, DDX46, DDX47, DDX5, DDX51, DDX55, DDX56, DDX60L, DECR2, DEDD, DEDD2, DEF8, DENND10, DENND4B, DENND5A, DEPDC5, DESI2, DET1, DFFB, DGKA, DGLUCY, DHDDS, DHPS, DHRS2, DHX29, DIMT1, DIS3L2, DLG1, DLG4, DLGAP4, DLST, DMAC2, DMAC2L, DMAP1, DMKN, DMPK, DNAAF3, DNAH14, DNAJC11, DNAJC16, DNAJC17, DNAJC19, DNASE1, DNHD1, DNMT1, DNTTIP1, DOCK5, DOCK7, DOK7, DPAGT1, DPF1, DPH1, DPH2, DPH7, DPM1, DPP3, DPP7, DPY30, DRAP1, DRG2, DSN1, DTYMK, DUS1L, DUS3L, DUS4L, DVL1, DVL2, DVL3, DYNC1H1, DYNC2I1, E2F4, E2F8, E4F1, EARS2, ECHDC1, ECI1, ECT2, EEF1A1, EEF1AKMT2, EEF1D, EEF1G, EEF2K, EFCAB13, EFEMP2, EFHC1, EFR3A, EFTUD2, EGLN2, EHBP1, EHBP1L1, EHMT1, EHMT2, EIF1AD, EIF2B5, EIF2D, EIF3F, EIF3G, EIF3K, EIF3L, EIF4B, EIF4G2, EIF5B, EIF6, ELAC2, ELF3, ELF4, ELMO2, ELMOD3, ELOVL1, ELOVL7, ELP5, ELP6, EMC1, EMC4, EME1, EML2, EML6, EMP3, ENGASE, ENO3, ENOSF1, ENSA, ENTPD4, ENTPD5, ENTR1, EOGT, EOLA1, EOLA2, EPB41, EPB41L2, EPB41L4A, EPC1, EPGN, EPN2, EPOR, EPS15L1, EPS8L2, ERAL1, ERAP2, ERBB2, ERBIN, ERC1, ERCC3, ERCC8, ERI2, ERMAP, ESAM, ESPL1, ESRP2, ESYT3, ETF1, ETFRF1, ETNPPL, ETS2, EVA1C, EVPL, EWSR1, EXO1, EXOC3, EXOG, EXOSC1, EXOSC10, EXOSC2, EYA4, EZH1, EZH2, FAABTP, FAAP100, FAAP20, FADS3, FAF2, FAHD2A, FAM149B1, FAM185A, FAM193A, FAM219A, FAM227A, FAM3A, FAM91A1, FAN1, FANCA, FANCI, FANCL, FAR1, FARSA, FASN, FASTK, FASTKD4, FAT1, FBF1, FBL, FBLIM1, FBRSL1, FBXL12, FBXL19, FBXL2, FBXL3, FBXL6, FBXO21, FBXO3, FBXO38, FBXO44, FBXO9, FBXW2, FBXW5, FCF1, FCSK, FDPS, FDX2, FDXR, FECH, FERMT1, FGFR1, FGFR4, FHIP1B, FIBP, FIGNL1, FIP1L1, FKBP10, FKRP, FLAD1, FLII, FLNB, FLOT1, FLOT2, FMNL1, FNDC3A, FNTA, FOCAD, FOXN3, FOXP1, FPGS, FPGT, FRMD6, FSD1, FTSJ1, FTSJ3, FXR2, FXYD5, FZR1, GAA, GABARAPL1, GABPB1, GALE, GALT, GANAB, GAPDH, GAPVD1, GARNL3, GART, GATD1, GBP3, GCDH, GCFC2, GCNT2, GDA, GDAP1, GEMIN2, GEMIN8, GET1, GGA1, GGA2, GGCX, GIT2, GLDC, GLMP, GLOD4, GLTP, GMFB, GMIP, GMPPA, GMPR2, GNAS, GNL3, GNPAT, GNPDA1, GNPTG, GOLGA1, GOLGA3, GOLGA4, GOLGB1, GON4L, GORASP1, GORASP2, GOSR1, GOSR2, GOT2, GPAA1, GPAT4, GPI, GPN3, GPR107, GPR108, GPR156, GPRASP3, GPRC5C, GPS2, GRHPR, GRINA, GRN, GSS, GSTCD, GSTK1, GSTZ1, GTF2H1, GTF2H2C, GTF3C1, GTF3C4, GTPBP2, GUK1, GYG1, HACL2, HADH, HADHA, HAGHL, HAP1, HARS1, HARS2, HAUS1, HAUS4, HAUS5, HAUS7, HAX1, HDAC10, HDAC6, HDAC7, HDHD2, HDLBP, HEATR6, HECTD1, HECTD3, HECTD4, HELZ, HEMK1, HERC1, HERPUD1, HERPUD2, HEXA, HEXD, HEY1, HIPK1, HLA-DMA, HLCS, HM13, HMBS, HMGA1, HMGN1, HMGN2, HMGN3, HMOX2, HNF4A, HNRNPA1, HNRNPC, HNRNPH1, HNRNPH3, HNRNPM, HNRNPU, HOOK2, HP1BP3, HPCAL1, HPS1, HPS3, HPS5, HSCB, HSD11B1L, HSD17B10, HSD17B12, HSD17B14, HSD17B4, HSD17B7, HSD3B7, HSF1, HSF4, HSPA9, HSPB7, HSPD1, HSPH1, HTRA2, HTT, HUS1, HUWE1, HYI, HYOU1, IBTK, IDH3A, IDH3B, IFI16, IFI27L1, IFI30, IFI35, IFI6, IFRD2, IFT122, IFT140, IFT22, IFT52, IFT81, IGFN1, IKBKB, IL17RC, IL1B, IL32, IL4I1, IL6ST, IL7, ILF2, IMMP1L, IMMT, IMP4, IMPA2, IMPDH1, ING4, ING5, INO80E, INPP4A, INPP5B, INPP5F, INPP5J, INPP5K, INSIG2, INTS1, INTS10, INTS11, INTS14, INTS2, INTS4, INTS8, IP6K2, IPO4, IQCB1, IQCJ-SCHIP1, IRAK4, IREB2, IRF2, IRF2BP2, IRF3, IRF9, ISY1, ITCH, ITFG2, ITGA3, ITGA7, ITGB1, ITGB1BP1, ITGB4, ITPA, ITPR1, ITPRID2, IVD, IWS1, IZUMO1, JADE2, JAK1, JKAMP, JMJD8, JPT1, JPT2, JTB, KANK2, KANSL2, KAT2A, KAT5, KAT6A, KAT6B, KAT8, KATNB1, KBTBD2, KCNAB2, KCNN4, KCTD18, KCTD7, KCTD9, KDM2A, KDM5B, KDM5C, KHDRBS1, KHSRP, KIAA0319L, KIAA0586, KIAA1191, KIAA1671, KIF21A, KIF21B, KIF22, KIF2A, KIFC3, KIZ, KLC1, KLF7, KLHDC4, KLHDC8B, KLHL17, KLHL24, KLHL36, KMT2A, KMT2C, KMT2D, KNSTRN, KPNA6, KPTN, KRABD3, KRABD4, KRAS, KREMEN1, KRIT1, KRT7, L3MBTL1, L3MBTL2, LAMTOR4, LARP1, LARP7, LARS1, LAS1L, LAT2, LCLAT1, LCMT1, LDAH, LETMD1, LGALS3BP, LHX4, LIAS, LIG1, LIG3, LIMS2, LIN37, LIN54, LINS1, LLGL1, LMBR1, LMBR1L, LMF1, LONP1, LPCAT3, LRCH3, LRP1, LRP8, LRRC28, LRRC75B, LRRCC1, LRRK1, LRSAM1, LSS, LTBP1, LTBP4, LYN, LYST, LZTR1, MAD2L2, MADD, MAEA, MAGIX, MAN1B1, MAN2A2, MAP2K6, MAP3K12, MAP3K3, MAP3K4, MAP3K9, MAP4, MAP4K4, MAPK11, MAPK12, MAPK8IP3, MAPKAP1, MAPKAPK5, MAPKBP1, MAPRE3, MARCHF6, MARS1, MATCAP1, MATR3, MAU2, MBD1, MBD4, MCM4, MCM8, MCMBP, MCRIP2, MCTS1, MDH2, MDM2, MECOM, MECR, MED12, MED15, MED16, MED22, MED23, MEN1, METTL17, METTL23, METTL26, METTL4, METTL8, MFF, MFSD11, MGA, MGAT4B, MGLL, MGST1, MIA2, MIB2, MICAL2, MICALL1, MICALL2, MID1, MID2, MIER1, MIGA2, MINK1, MITF, MKNK1, MKNK2, MLF1, MLF2, MLH1, MLKL, MLX, MLXIPL, MMAB, MMP19, MMS19, MOK, MON2, MORC2, MORN2, MOSPD1, MPHOSPH9, MPI, MPP2, MPRIP, MPV17, MRE11, MRI1, MRNIP, MRPL11, MRPL21, MRPL24, MRPL28, MRPL38, MRPL42, MRPL43, MRPL52, MRPL55, MRPL9, MRPS11, MRPS2, MRRF, MRTFA, MRTFB, MSH5, MSH6, MSL3, MSLN, MST1, MSTO1, MT1X, MTA1, MTA3, MTARC1, MTCH1, MTERF1, MTF2, MTG1, MTG2, MTHFSD, MTMR2, MTO1, MTRF1, MTRF1L, MTRR, MTX1, MUC1, MUS81, MUTYH, MVD, MXI1, MYCBP2, MYD88, MYL5, MYL6, MYL6B, MYO10, MYO15B, MYO19, MYO1G, MYO5C, MYO9A, MYRF, MZF1, N4BP2L2, NAA10, NAA16, NAA38, NAA40, NAA50, NAA60, NAB1, NABP1, NADK, NADSYN1, NAE1, NAGK, NAGPA, NALCN, NAP1L1, NAPA, NAPRT, NARF, NAT9, NBPF20, NBPF3, NBPF9, NCAPG, NCBP3, NCDN, NCEH1, NCK1, NCKAP1, NCKIPSD, NCOA3, NCOR1, NCOR2, NDUFA10, NDUFA12, NDUFA13, NDUFAF6, NDUFAF7, NDUFB10, NDUFB8, NDUFS1, NDUFS8, NDUFV1, NDUFV2, NECAB3, NECAP1, NECAP2, NEDD1, NEDD8, NEIL2, NEK11, NELFCD, NELFE, NEMP1, NETO2, NEURL4, NF2, NFAT5, NFATC1, NFE2L1, NFE2L2, NFIB, NFKBIL1, NFRKB, NFS1, NFU1, NHEJ1, NIT1, NIT2, NKAPD1, NKIRAS2, NLE1, NLN, NLRC5, NMD3, NME3, NME4, NME6, NME7, NMRAL1, NNT, NOAZFP, NOL3, NOL8, NOLC1, NONO, NOP56, NOSIP, NPAS2, NPEPPS, NPHP1, NPIPA1, NPIPB12, NPIPB4, NPIPB5, NPL, NPLOC4, NPRL2, NR1H2, NR1H3, NR2C2, NR3C1, NRG4, NRM, NRP1, NRSN2, NSD1, NSD3, NSMCE2, NSMF, NSUN4, NT5C, NT5C2, NT5C3B, NT5DC2, NT5M, NTAN1, NTAQ1, NTHL1, NTMT1, NTN4, NUB1, NUBP2, NUCB1, NUCB2, NUDT1, NUDT12, NUDT16L1, NUDT4, NUMA1, NUP35, NUP42, NUP50, NUP62, NUP98, NVL, NXPE3, OBSCN, OBSL1, OCIAD1, ODF2, OGFOD1, OGFOD2, OGFOD3, OPA1, OPN3, OS9, OSBP2, OSBPL1A, OSBPL2, OSBPL3, OSBPL5, OSBPL9, OSGEP, OSGEPL1, OTUD5, OTULIN, P2RX4, P4HA1, P4HA2, P4HB, P4HTM, PABPC1, PABPC4, PACRGL, PACS2, PAEP, PAIP1, PAK4, PAN2, PANK2, PAQR5, PAQR6, PARD3, PARL, PARN, PARP10, PARP14, PARP2, PARP6, PARP9, PASK, PAX6, PAX8, PAXBP1, PAXIP1, PAXX, PBK, PBX4, PC, PCBP2, PCBP4, PCCB, PCID2, PCK2, PCM1, PCMT1, PCMTD1, PCNT, PCNX1, PCNX4, PCSK4, PCYT1A, PCYT2, PDCD2L, PDCD6, PDGFRB, PDHB, PDLIM2, PDXDC1, PDXK, PDZD4, PEA15, PELP1, PER3, PES1, PEX1, PEX10, PEX19, PEX5, PFDN5, PFKFB4, PFKM, PFN2, PGAP2, PGD, PGM3, PHACTR4, PHB1, PHB2, PHC1, PHC2, PHC3, PHF1, PHF5A, PHGDH, PHKG2, PHLDB1, PHOSPHO2, PHPT1, PHRF1, PHYH, PIAS3, PIDD1, PIGA, PIGB, PIGG, PIGH, PIGN, PIGQ, PIGT, PIH1D1, PILRB, PIN1, PIN4, PIP5KL1, PITRM1, PKD1, PKM, PKMYT1, PLAGL1, PLD3, PLEC, PLEKHB2, PLEKHG4, PLEKHH3, PLEKHM2, PLIN3, PLK3, PLK4, PLOD3, PLPP5, PLPPR2, PLRG1, PLSCR3, PLXNB1, PLXNB2, PML, PMPCB, PNISR, PNKP, PNP, PNPLA4, PNPLA6, PNPLA8, PNPO, PNPT1, POFUT2, POGLUT1, POGZ, POLD1, POLD3, POLD4, POLE, POLE3, POLG, POLG2, POLI, POLL, POLM, POLN, POLR1A, POLR1C, POLR2E, POLR2F, POLR2G, POLR2I, POLR2J3, POLR3C, POLR3H, POMGNT1, POMT1, POMT2, PON2, POP4, POP5, POR, PORCN, POT1, POTEE, PPA2, PPARGC1A, PPFIBP1, PPIA, PPIE, PPIF, PPIH, PPME1, PPP1R12A, PPP1R37, PPP1R7, PPP1R9A, PPP2R2A, PPP2R2D, PPP2R3C, PPP4C, PPP4R3A, PPP6R3, PQBP1, PRC1, PRDM10, PRDM4, PRDX1, PREB, PRIM1, PRKAG1, PRKCSH, PRKD2, PRKRA, PRMT1, PRMT5, PRMT7, PROSER3, PRP4K, PRPF31, PRPF39, PRPS2, PRPSAP2, PRRC2C, PRRT2, PRSS21, PSEN1, PSMA4, PSMA6, PSMA7, PSMC3, PSMC3IP, PSMC6, PSMD1, PSMD11, PSMD4, PSMD6, PSMD9, PSME1, PSPH, PTBP1, PTBP3, PTCD2, PTGDS, PTGES3, PTGES3L-AARSD1, PTGS1, PTK2, PTK2B, PTMA, PTOV1, PTPA, PTPN4, PTPRE, PTPRH, PTPRU, PUM1, PUS7, PUS7L, PVR, PYCR1, PYCR2, PYROXD2, QARS1, QTRT1, QTRT2, R3HDM1, R3HDM4, RAB10, RAB34, RAB3IP, RAB4B, RAB5IF, RAB7A, RABGAP1, RABGAP1L, RABGGTA, RABGGTB, RABL2B, RABL3, RACK1, RAD50, RAD51, RAD51AP1, RAD51C, RAD52, RAD54L, RAD9A, RAET1E, RAI14, RALGAPA1, RALGDS, RALY, RAN, RANBP3, RAP1B, RAP1GDS1, RAPGEF2, RB1CC1, RBBP5, RBCK1, RBIS, RBM10, RBM3, RBM39, RBM4, RBM5, RBMS1, RBMS2, RCC1, RCCD1, RCHY1, RCN1, RDH11, RDH13, RECQL4, REPS1, RETSAT, REX1BD, RFC2, RFC5, RFNG, RFX5, RGL3, RHEBL1, RHOC, RHOT2, RINT1, RIOK3, RIT1, RLIG1, RMND1, RMND5B, RMP64, RNASEK, RNASET2, RNF123, RNF126, RNF13, RNF145, RNF146, RNF167, RNF170, RNF185, RNF187, RNF19A, RNF214, RNF220, RNF25, RNF31, RNF38, RNPEP, ROBO1, ROCK2, ROGDI, RPAIN, RPE, RPGR, RPL10, RPL10A, RPL13, RPL13A, RPL17, RPL18, RPL18A, RPL21, RPL28, RPL3, RPL30, RPL35A, RPL41, RPL6, RPL7A, RPL7L1, RPLP0, RPP21, RPP30, RPS11, RPS12, RPS15A, RPS16, RPS19, RPS2, RPS25, RPS26, RPS3, RPS3A, RPS6KA4, RPS6KB2, RPS8, RPSA, RPUSD1, RPUSD3, RPUSD4, RRAS2, RRBP1, RREB1, RRM1, RRP8, RSKR, RSL24D1, RSRC1, RSRC2, RSRP1, RTN2, RUSC1, RWDD2B, S100A6, S100P, SAA1, SACM1L, SAE1, SAFB2, SALL4, SAMD11, SAMD4A, SAMD9L, SART3, SASH1, SAT2, SCAMP3, SCAP, SCAPER, SCARB1, SCRN2, SDAD1, SDHC, SDR39U1, SEC11C, SEC14L1, SEC23B, SEC31A, SELENBP1, SELENOF, SELENOW, SEMA3B, SEMA4B, SEPTIN10, SEPTIN2, SEPTIN9, SERF2, SERGEF, SESTD1, SETD2, SETD5, SETD6, SETDB1, SF1, SF3B1, SFSWAP, SGCB, SGCE, SGO1, SH2B1, SH2D5, SH3BP2, SH3D19, SH3RF2, SH3TC2, SHKBP1, SHMT2, SHROOM1, SIDT2, SIGIRR, SIGMAR1, SIRAL1, SIRT5, SKIL, SKP1, SLC11A2, SLC12A4, SLC12A6, SLC12A7, SLC17A9, SLC25A1, SLC25A17, SLC25A19, SLC25A22, SLC25A37, SLC25A38, SLC25A39, SLC25A45, SLC26A6, SLC29A1, SLC29A3, SLC2A6, SLC33A1, SLC35A2, SLC35A3, SLC35B1, SLC36A4, SLC37A4, SLC38A1, SLC38A9, SLC39A11, SLC39A13, SLC39A14, SLC41A3, SLC4A11, SLC4A7, SLC50A1, SLC52A2, SLC66A1, SLC67A2, SLC6A9, SLC75A1, SLC7A6, SLC8B1, SLC9A5, SLC9A6, SLIRP, SLMAP, SLTM, SLU7, SLX9, SMARCA2, SMARCA4, SMARCAL1, SMARCB1, SMARCC2, SMARCD2, SMARCD3, SMARCE1, SMC4, SMG1, SMG7, SMG9, SMIM15, SMIM22, SMIM29, SMPD1, SMPD4, SMUG1, SNAPC5, SND1, SNF8, SNRNP70, SNRPA, SNRPN, SNU13, SNX11, SNX15, SNX17, SNX21, SNX25, SORBS2, SORBS3, SP100, SP2, SPACA6, SPAG4, SPAG5, SPATA20, SPATA6L, SPATA7, SPECC1, SPEG, SPG7, SPIDR, SPIN3, SPRED3, SPSB3, SPTAN1, SREBF1, SREK1, SRP14, SRRM1, SRRT, SRSF1, SRSF2, SRSF5, SRSF7, SS18, SS18L1, SSBP1, SSBP4, SSH3, SSR2, SSR3, SSUH2, ST3GAL3, ST3GAL4, ST6GALNAC6, ST7, STARD10, STARD3, STARD4, STARD9, STAT2, STAT3, STAT6, STING1, STK11IP, STK16, STK25, STK36, STK40, STRADA, STRN4, STUB1, STX10, STX16, STX4, STX5, STXBP2, SUCLG1, SUGP1, SUMF2, SUMO3, SUN2, SUOX, SUPT7L, SURF2, SUV39H2, SVIL, SYMPK, SYNE1, SYNGR1, SYNJ2, SZT2, TACC1, TACC2, TADA2A, TAF15, TAF1D, TAF6, TAFAZZIN, TALDO1, TAMM41, TANC2, TANGO2, TARBP2, TARDBP, TASP1, TATDN1, TAX1BP1, TBC1D8, TBCB, TBCD, TBCE, TBL2, TBL3, TCEAL1, TCEAL4, TCF25, TCF3, TCIRG1, TCTN1, TCTN2, TDP1, TDRKH, TEAD2, TECPR1, TEDC1, TENT4B, TESC, TEX9, TFDP1, TFG, TFR2, TFRC, TGFB1I1, TGFBI, TGFBR3, THAP5, THAP9, THBS3, THOC2, THOC5, THRB, THUMPD2, TIA1, TIMELESS, TIMM50, TINAGL1, TIRAP, TKT, TLE1, TLE3, TLL1, TM2D2, TM2D3, TM7SF2, TMBIM6, TMCO4, TMCO6, TMED7, TMEM106C, TMEM126A, TMEM126B, TMEM134, TMEM147, TMEM150A, TMEM156, TMEM161A, TMEM170A, TMEM175, TMEM177, TMEM184B, TMEM208, TMEM218, TMEM230, TMEM231, TMEM245, TMEM255B, TMEM258, TMEM259, TMEM33, TMEM52, TMEM67, TMEM68, TMEM79, TMEM9, TMEM94, TMF1, TMTC1, TMTC4, TMX1, TNFAIP2, TNFRSF10B, TNNT1, TNS2, TOM1, TOMM5, TOP3A, TOP3B, TOP6BL, TOX4, TP53I13, TP53I3, TPCN1, TPM1, TPP1, TPP2, TPRKB, TRA2A, TRAF4, TRAPPC11, TRAPPC14, TRAPPC2L, TRAPPC4, TRAPPC6A, TRAPPC6B, TRERF1, TRIM16, TRIM24, TRIM3, TRIM45, TRIM7, TRIO, TRIT1, TRMT1, TRMT10B, TRMT11, TRMT2B, TRMT6, TRMT9B, TRNT1, TROAP, TRPM4, TRPM7, TRPT1, TRRAP, TSC1, TSC2, TSEN15, TSEN34, TSFM, TSLIG1, TSN, TSPAN17, TSPAN4, TSR1, TSTD2, TTC19, TTC31, TTC8, TTF2, TTLL3, TTLL4, TTLL6, TTPAL, TUBG1, TUBGCP4, TUBGCP6, TUSC2, TVP23B, TVP23C, TWNK, TXNDC17, TXNDC9, TXNRD1, TXNRD2, TYW5, U2AF1L4, U2AF2, U2SURP, UBAP2L, UBE2D3, UBE2D4, UBE2H, UBE2I, UBE2J2, UBE2N, UBE2T, UBE2V1, UBE3A, UBE3B, UBE4A, UBL5, UBN1, UBQLN1, UBR1, UBR3, UBXN1, UBXN8, UCKL1, UFD1, UFM1, UFSP2, UGGT1, UIMC1, ULK3, UMPS, UNC45A, UNKL, UPF1, UPP1, UQCRH, URI1, UROD, USB1, USE1, USF1, USP16, USP19, USP21, USP32, USP36, USP37, USP4, USP43, USP48, USP5, USP54, USP7, USP8, USP9X, UTP4, VAMP4, VAMP7, VARS1, VCF2, VCL, VCPKMT, VDR, VEGFA, VEZT, VIM, VIPR1, VMA12, VMO1, VPS28, VPS29, VPS50, VPS52, VRK3, VTI1B, WASHC4, WASHC5, WBP1, WBP2, WDR18, WDR19, WDR26, WDR3, WDR31, WDR35, WDR4, WDR41, WDR45, WDR46, WDR47, WDR73, WDR74, WDR83, WDR90, WDR91, WHR1, WIPF2, WIPI2, WNK1, WRAP53, WTAP, WWC1, WWC2, XBP1, XPNPEP1, XPO1, XPO5, XPOT, XRRA1, YAP1, YBEY, YBX3, YDJC, YIF1A, YIF1B, YIPF3, YJU2B, YPEL5, YTHDF2, YWHAE, YY1AP1, ZBED11, ZBTB35, ZBTB44, ZC3H11A, ZC3H14, ZC3H18, ZC3H7A, ZC3HAV1, ZCCHC17, ZCRB1, ZCWPW1, ZDBF2, ZDHHC12, ZDHHC14, ZDHHC3, ZDHHC4, ZFAND1, ZFPL1, ZFYVE19, ZFYVE26, ZFYVE27, ZGPAT, ZHX3, ZKSCAN8, ZMAT2, ZMYM1, ZMYM3, ZMYM5, ZMYND8, ZNF10, ZNF101, ZNF148, ZNF160, ZNF180, ZNF195, ZNF202, ZNF207, ZNF230, ZNF266, ZNF276, ZNF280D, ZNF292, ZNF3, ZNF30, ZNF302, ZNF311, ZNF33A, ZNF341, ZNF35, ZNF37A, ZNF383, ZNF384, ZNF398, ZNF41, ZNF410, ZNF484, ZNF493, ZNF527, ZNF544, ZNF552, ZNF558, ZNF559, ZNF559-ZNF177, ZNF561, ZNF592, ZNF598, ZNF621, ZNF641, ZNF652, ZNF655, ZNF66, ZNF664, ZNF688, ZNF692, ZNF695, ZNF696, ZNF7, ZNF707, ZNF740, ZNF783, ZNF79, ZNF791, ZNF821, ZNF839, ZNF862, ZNHIT1, ZRANB3, ZSCAN2, ZSCAN25, ZSCAN26, ZSCAN5A, ZSCAN9, ZSWIM8, ZWINT, ZZEF1
